Source: Rummagene, which extracts columns of genes from supplementary tables. Genes are given as human symbols even where the study used another organism, and not in the table's order.

Genes (90): ZNF541, HAT1, NSD3, HMGN2, MYO1C, YBX1, TDRD3, HLTF, FBL, NSUN4, PRPF19, MTA1, RNF168, CUL3, DDX5, ANKRD12, USP15, LRWD1, PHC1, TAF10, JAK2, TRIM28, PHF1, ZNF217, DDB1, PRDM2, BABAM2, CBX8, GNAS, ARID1B, EYA3, GSK3B, JMJD1C, FTO, CXXC1, SET, RUVBL2, BRD2, OTUB1, ZNF451, RCOR3, YWHAZ, FOXP1, HMG20B, MEN1, KDM3B, PPM1G, PRKAG1, RARA, ANP32A, ACTB, PKM, TLE4, METTL1, PIAS2, ELP5, HNRNPA2B1, TAF9, METTL14, SMARCC1, SF3B3, TRMT5, PBK, CUL4A, KDM2A, YTHDF1, USP22, SAP18, GLYR1, FOXP4, DDX21, SF1, SYNCRIP, ATXN7, SSRP1, HNRNPC, ASH1L, RAD23B, PHC3, CBX3, HDGF, PKN1, METTL16, DDX17, NUCLEOLIN, UBE2N, DGCR8, PELP1, MRGBP, ASXL3
Column: 13072_2022_475_MOESM5_ESM.xlsx-Supplemental_Table_4-Unnamed_2
Caption: gene expression may dominate, and CRREWs were considered (Fig. 1B and D, Additional file **5**)  Additional file 5: Table S4. All Di-butyl phthalate (DBP) responsive and paternally provided CRREWs within sperm. H1B; high-DBP (baseline visit) to background DBP (crossover visit), BH2; background DBP (crossover visit) to high-DBP (crossback visit), B1H; background DBP (baseline visit) to high-DBP (crossover visit), HB2; high-DBP (crossover visit) to background DBP (crossback visit), paternally provided, RE-containing RNAs (RE-RNAs) that are fivefold paternally enriched or twofold paternally enriched

Genes (126): TRMT5, DPY30, DEK, PICK1, DIDO1, KDM3A, RAD17, BRWD1, UBR5, GFI1B, IKZF3, ATAD2, PCGF1, FIP1L1, SUZ12, GSK3B, DAXX, TLK1, CAMK1D, TRIM28, DPF3, SETDB1, KDM5A, TNRC18, CHAF1B, SMARCC1, ZBTB7C, PRMT9, RCC1, TP53BP1, ACTB, SRSF7, JARID2, PBK, HMGN1, TET1, BAZ1A, USP34, CREBBP, FOXP4, CAMK2A, FTO, BRD4, DDX21, CHD7, SETD5, JAK2, AGO3, ATF2, NCOR1, SMCHD1, DNMT1, HUWE1, NSUN6, MECOM, APOBEC1, PHF10, UBE2H, CHD1, OGA, GSE1, CHD4, KDM3B, JMJD6, PHF20, HDAC5, DDX4, CDC73, WDR5, PHF2, SND1, RNF8, CARM1, L3MBTL2, EYA3, USP44, CUL2, EP300, CBX8, HDGF, PCNA, NFYC, BAP1, TDRD7, SUPT3H, SMYD4, PRKDC, PHF21B, FUS, METTL14, YWHAZ, RAD51D, SFPQ, CCDC134, USP49, CTNNB1, INTS9, CHD5, KDM2B, USP7, KDM4D, HNRNPK, ARID4B, PRDM2, NIPBL, ATXN7, MLLT10, DZIP3, MORC3, MGA, PRMT8, CMTR1, BRPF3, KMT2E, MBD5, NUCLEOLIN, HDAC1, ZMYND8, ZNF532, DDX50, SIRT2, ZCWPW2, RNF168, ANKRD11, BRD2, SF1
Column: 13072_2022_475_MOESM5_ESM.xlsx-Supplemental_Table_4-Unnamed_4

Genes (66): CHD2, CLNS1A, CARM1, PHF8, HDAC4, MLLT10, TSSK6, BRDT, CDKAL1, ASXL2, DPF1, USP7, CDC73, DIDO1, RNF17, HDAC11, RCC1, PRDM4, CDYL, ATXN7L3, ATXN7, VRK1, UBXN8, DNMT1, SF1, SMARCC1, SMARCA4, SAFB, CHD6, JMJD1C, TLE4, PHF20, SRSF3, HDGF, PHC2, NCOR2, PHF2, CUL4B, PHC3, PHF10, KDM5B, TP53BP1, BAZ2B, CHD7, TRIM66, PRKDC, HDAC9, UIMC1, TADA2A, NSD1, MSH6, DPY30, BPTF, USP34, DPF3, PBRM1, NCOR1, CHD3, UBR5, RAD23B, RUVBL2, PKM, CHD5, JARID2, PAK2, TAF4
Column: 13072_2022_475_MOESM5_ESM.xlsx-Supplemental_Table_4-Unnamed_5

Genes (168): SIRT2, BAZ1A, HMGN1, DNMT1, SF1, RAD17, BRD2, IKZF3, NSUN6, RAD51D, ZBTB7C, TRIM66, UIMC1, CCDC134, RCC1, RUVBL2, CHD6, JARID2, PAK2, DIDO1, CHD2, CAMK1D, JMJD1C, PCGF1, TNRC18, PCNA, CDKAL1, CDC73, INTS9, BRDT, TSSK6, MSH6, TRMT5, TET1, DAXX, KDM2B, SETD5, TDRD7, CDYL, TLE4, SND1, PICK1, PKM, BRD4, OGA, MECOM, DPF3, CUL4B, DEK, KDM4D, ARID4B, GFI1B, SRSF3, PBRM1, PRKDC, AGO3, KDM5B, UBXN8, KMT2E, HDAC11, PHF10, CHD7, MLLT10, BAP1, PHC3, CBX8, ATXN7, TADA2A, PHF2, DDX50, CMTR1, CHD4, NUCLEOLIN, CHD1, ZNF532, ZMYND8, FOXP4, RNF17, PRDM2, PRMT9, NIPBL, GSK3B, KDM5A, ATF2, NCOR1, DDX4, ATAD2, SAFB, PHC2, NCOR2, HDAC9, DDX21, HDAC5, PRMT8, UBE2H, WDR5, PBK, HNRNPK, SETDB1, FTO, CAMK2A, ANKRD11, APOBEC1, ACTB, METTL14, DPY30, SMARCC1, RAD23B, SMARCA4, DPF1, NFYC, RNF8, KDM3B, SMCHD1, PHF21B, SUPT3H, BAZ2B, USP44, DZIP3, ATXN7L3, SFPQ, TRIM28, TP53BP1, CUL2, L3MBTL2, TAF4, MORC3, MGA, USP49, HDAC1, EYA3, CREBBP, CLNS1A, JMJD6, BRPF3, GSE1, SUZ12, CTNNB1, EP300, USP7, PHF8, SMYD4, HDGF, FUS, TLK1, YWHAZ, MBD5, BPTF, SRSF7, PHF20, VRK1, HDAC4, CHD5, UBR5, ASXL2, CARM1, PRDM4, HUWE1, CHD3, JAK2, USP34, CHAF1B, ZCWPW2, BRWD1, KDM3A, FIP1L1, NSD1, RNF168
Column: 13072_2022_475_MOESM5_ESM.xlsx-Supplemental_Table_4-Unnamed_6

Genes (56): GATAD2B, DZIP3, BAZ1A, CTNNB1, KMT2C, DDX5, MECOM, SMARCC1, CTR9, CUL1, MLLT10, SMCHD1, ANKRD11, SETD5, CUL2, FBRS, SET, SUDS3, KMT2E, SFSWAP, EXOSC7, PHC3, KDM4C, RNF17, TDRD1, CIT, DPF1, ATF7IP, USP3, PHC2, DIDO1, MSH6, NSUN2, JMJD6, YBX1, SGF29, ACTR3B, TOP2A, DNMT1, PRKAG2, ZBTB16, PRKDC, PRKCB, H1-5, HDAC4, BPTF, ASXL1, ZNF541, CDK1, KDM5B, ATXN7, CMTR1, DDX50, CHD1, PHF21B, RARA
Column: 13072_2022_475_MOESM5_ESM.xlsx-Supplemental_Table_4-Unnamed_8

Genes (67): ARID4B, FOXP1, NCOA6, CDYL, PADI2, FBRS, EFCAB6, ASXL3, ATF7IP, ARID1A, TRIM27, PRKDC, EHMT2, CUL2, SMYD3, BANP, KDM2B, UBXN8, PHF2, ANP32B, PHF10, UBR5, METTL6, SUPT3H, BRWD1, SMARCA2, CMTR1, KDM1A, JMJD6, KANSL1, KMT2A, FBL, CREBBP, RNF17, ZMYM2, SMCHD1, PIAS2, ADNP, UIMC1, BRD4, RSF1, EYA3, CUL4A, UBN1, UBE2B, CIT, PKM, NEK6, KMT2C, CHD4, TLK2, KDM4C, JARID2, GLYR1, EHMT1, USP34, NAP1L4, HIRA, HDAC9, PBRM1, ASXL2, KDM5B, KANSL3, USP7, DPY30, GATAD2A, SMAD4
Column: 13072_2022_475_MOESM5_ESM.xlsx-Supplemental_Table_4-Unnamed_9

Genes (110): CIT, PBRM1, DDX50, ZNF541, HDAC4, TLK2, DNMT1, EYA3, CHD1, CREBBP, FBRS, SMARCA2, ZBTB16, KDM4C, ASXL3, HDAC9, CMTR1, ADNP, PHF2, KDM1A, BPTF, BRD4, DPY30, PHC2, CUL4A, TDRD1, ARID4B, SFSWAP, SMAD4, EXOSC7, RARA, MLLT10, KANSL3, NEK6, YBX1, METTL6, MSH6, KANSL1, EHMT2, CTNNB1, PIAS2, TRIM27, UBXN8, KMT2C, ATF7IP, ARID1A, ACTR3B, ASXL2, DZIP3, USP3, EHMT1, DIDO1, KMT2A, FOXP1, CHD4, SGF29, NSUN2, CTR9, USP7, SUDS3, ANKRD11, PHF10, PKM, PRKDC, SUPT3H, PRKAG2, ANP32B, PRKCB, CUL2, PHC3, KDM5B, UBE2B, NCOA6, PHF21B, ASXL1, DPF1, SETD5, KDM2B, SMARCC1, USP34, RSF1, PADI2, FBL, CDYL, ZMYM2, BAZ1A, UBR5, KMT2E, JARID2, HIRA, BANP, BRWD1, SET, JMJD6, NAP1L4, GATAD2A, MECOM, DDX5, TOP2A, UBN1, CUL1, SMYD3, UIMC1, EFCAB6, SMCHD1, ATXN7, CDK1, GLYR1, GATAD2B, RNF17
Column: 13072_2022_475_MOESM5_ESM.xlsx-Supplemental_Table_4-Unnamed_10

Genes (14): CCDC7, ACSM3, PSME4, LMBR1L, CTNS, MORC2, NUP214, ANKRD36C, FUT1, CUL2, STK39, STRN3, SEC31A, CAMTA2
Column: 13072_2022_Article_475.nxml--Five_fold_Paternally_enriched
Caption: As summarized in Table **2**  Dibutyl-phthalate (DBP) responsive and paternally provided RNA Element (RE)-containing RNAs (RE-RNAs)BH2 vs HB2VTI1BAKT3ANKRD36BERC1KIFAP3NUP98PARP6PER1PHF10PSME4RGPD6SLC22A23STK39

Genes (5): PSME4, STK39, STRN3, FUT1, ERC1
Column: 13072_2022_Article_475.nxml--Two_fold_Paternally_enriched

Genes (16): STK39, NPIPA8, POLDIP2, RGPD6, PER1, PSME4, CTNS, ANKRD36B, ANKRD36C, RGPD8, MORC2, CUL2, NUP214, KIAA0586, PHF10, ULK4
Column: 13072_2022_Article_475.nxml--Unnamed_2

Genes (13): KIFAP3, PHF10, STK39, AKT3, PARP6, PER1, VTI1B, RGPD6, ERC1, SLC22A23, ANKRD36B, NUP98, PSME4
Column: 13072_2022_Article_475.nxml--Unnamed_3

Paper: PMC9872317
